Paper: PMC5943476
Gene lists read by software from the paper's tables and supplementary files (Rummagene). Names were converted to human gene symbols, whatever the organism studied; row order is not kept.

Column: CAM4-7-1706-s001.docx-1-ID
Caption: ranged from 45 to 87 million with a read length of 76 bp (Table **S1**)  Figure S1. Complete list of 56 specific pathways from PANTHER public database (identified by PANTHER specific codes) in which 139 genes (to which differentially present exons belong both from groups M and N) are classified. Figure S2. Complete list of main function categories from IPA.Table S1. cfDNA isolation from plasma and NGS. Table S2. Complete list of over‐represented genes for groups N (non‐metastatic) and M (metastatic). Table S3. Verification test. Table S4. Classification of unclassifiable (U) patients by the algorithm. Table S5. Complete list of main IPA function categories affected by over‐represented genes in group M with their associated range of P‐values. Table S6. Complete list of main IPA function categories affected by over‐represented genes in group N with their associated range of P‐values. Table S7. Complete list of IPA networks in which over‐represented genes in group M are involved with their associated scores (based on the number of over‐represented genes in the network with respect to the global size of that network). Table S8. Complete list of IPA networks in which over‐represented genes in group N are involved with their associated scores (based on the number of over‐represented genes in the network with respect to the global size of that network)  Click here for additional data file
Genes (278): ADGRF4 ADGRG7 AFF1 AFF4 AGFG2 AHCYL1 ANAPC1 APBB1IP ARMH3 ASPM ATP12A ATP8B4 B4GALNT4 BAG6 BBX BCR BMP6 BPIFB3 BPNT2 C20orf202 C4B CACNA1D CACNA1E CACNG8 CADPS2 CALCR CALCRL CCNA2 CCZ1 CD47 CD86 CELA1 CENPN CFTR CHD5 CHD8 CHMP4B CHRDL2 CLCN1 CNTNAP5 COL12A1 COL15A1 COL18A1 COL21A1 COL22A1 COL5A1 COL6A2 CORO2A CPT1A CREG1 CRYBB2 CUBN CXCR4 DIAPH3 DIS3 DLGAP2 DMP1 DNAH10 DNAH11 DNAH8 DSCAML1 DSG2 DUSP29 DYTN EDEM3 EIF3CL ENDOD1 EPB41L1 EPB41L4B EPHA5 ESYT2 ETV7 EXOC2 EYS FAM53A FBLN2 FBP1 FER1L6 FERMT2 FGFR3 FIG4 FKBP1C FLNC FLT1 FLT3 FN1 FNDC1 FXR2 GBF1 GCN1 GH2 GHRH GIMAP8 GML GNAT3 GPSM1 GTPBP4 H2BC9 HADHA HECTD3 HMCN1 HMCN2 HNF4G HSPG2 IGF2R IK IL27RA IL36B IPO7 IQGAP1 IQSEC3 ITGAD ITGB7 ITPR1 ITPR3 JAK3 KIF14 KIR3DL3 KMT2D KRT24 L3MBTL3 LAMA2 LAMB1 LEMD3 LGALS2 LIF LRPPRC LRRC37A3 LRRC59 LRRK2 LSM14B MAN1B1 MANEAL MBTPS1 MCPH1 MCTS2 MED4 MEP1B MIS18A MROH8 MTIF2 MTMR6 MTOR MTRF1 MUC19 MYBPHL MYCBP2 MYH13 MYH15 MYH7B MYH8 MYO1B MYO3A MYO5A MYO6 MYO9B NANOG NBEA NCBP1 NCOA3 NEB NMBR NOX3 NR6A1 NRP1 NSMF ODF1 OVCH1 P4HA2 PCNX2 PDE4B PER2 PHF2 PHGDH PHIP PKD1L3 PKHD1L1 PLCH1 PLEC PLPP4 POM121 POSTN POTEB2 PPARGC1B PPP4R3B PRPF18 PRPF4 PSD2 PSMD3 PTPN12 PTPRD PTPRF PYGM RAB17 RABEP2 RALGAPB RAPGEF4 RCC2 RCN1 RGL1 RHAG RNF17 RPS29 RWDD1 RYR2 SCD5 SCN11A SCN3A SEC14L1 SEC14L5 SEC14L6 SEC23A SEMA5A SEMA5B SEPHS1 SERPINB3 SETBP1 SGCD SGPP2 SGTB SIRAL2 SLC13A3 SLC15A2 SLC22A3 SLC26A4 SLC51B SLC5A4 SLC9A9 SMC1A SMG5 SNRPB2 SOS1 SP1 SPAG1 SRGAP2B SRP72 SULT1C3 SYNJ1 TANC1 TAS1R1 TBC1D4 TLN1 TMPRSS13 TMPRSS6 TNFRSF11A TOP2A TP53BP1 TPMT TRIM49D1 TRIM49D2 TRIM63 TRPM7 TRPV2 TRRAP TSN TTC7B TTN TUT4 UBL7 UGDH UGT1A9 UMODL1 UROS USP17L12 USP17L28 USPL1 UTRN VSTM1 WASHC5 WDFY3 WRNIP1 XDH XPO4 YTHDC1 ZC3HAV1L ZFP28 ZNF516 ZNF735

Column: CAM4-7-1706-s001.docx-1-Symbol
Genes (269): ADGRF4 ADGRG7 AFF1 AFF4 AGFG2 AHCYL1 ANAPC1 APBB1IP ARMH3 ASPM ATP12A ATP8B4 B4GALNT4 BAG6 BBX BCR BMP6 BPIFB3 BPNT2 C20orf202 CACNA1D CACNA1E CACNG8 CADPS2 CALCR CALCRL CCNA2 CD47 CD86 CELA1 CENPN CFTR CHD5 CHD8 CHMP4B CHRDL2 CLCN1 CNTNAP5 COL12A1 COL15A1 COL18A1 COL21A1 COL22A1 COL5A1 COL6A2 CORO2A CPT1A CREG1 CRYBB2 CUBN CXCR4 DIAPH3 DIS3 DLGAP2 DMP1 DNAH10 DNAH11 DNAH8 DSCAML1 DSG2 DUSP29 DYTN EDEM3 EIF3CL ENDOD1 EPB41L1 EPB41L4B EPHA5 ESYT2 ETV7 EXOC2 EYS FAM53A FBLN2 FBP1 FER1L6 FERMT2 FGFR3 FIG4 FKBP1C FLNC FLT1 FLT3 FN1 FNDC1 FXR2 GBF1 GCN1 GH2 GHRH GIMAP8 GML GNAT3 GPSM1 GTPBP4 H2BC9 HADHA HECTD3 HMCN1 HMCN2 HNF4G HSPG2 IGF2R IK IL27RA IL36B IPO7 IQGAP1 IQSEC3 ITGAD ITGB7 ITPR1 ITPR3 JAK3 KIF14 KIR3DL3 KMT2D KRT24 L3MBTL3 LAMA2 LAMB1 LEMD3 LGALS2 LIF LRPPRC LRRC59 LRRK2 LSM14B MAN1B1 MANEAL MBTPS1 MCPH1 MCTS2 MED4 MEP1B MICAL2 MIS18A MROH8 MTIF2 MTMR6 MTOR MTRF1 MUC19 MYBPHL MYCBP2 MYH13 MYH15 MYH7B MYH8 MYO1B MYO3A MYO5A MYO6 MYO9B NANOG NBEA NCBP1 NCOA3 NEB NMBR NOX3 NR6A1 NRP1 NSMF ODF1 OVCH1 P4HA2 PCNX2 PDE4B PER2 PHF2 PHGDH PHIP PKD1L3 PKHD1L1 PLCH1 PLEC PLPP4 POSTN PPARGC1B PPP4R3B PRPF18 PRPF4 PSD2 PSMD3 PTPN12 PTPRD PTPRF PYGM RAB17 RABEP2 RALGAPB RAPGEF4 RCC2 RCN1 RGL1 RHAG RNF17 RPS29 RWDD1 RYR2 SCD5 SCN11A SCN3A SEC14L1 SEC14L5 SEC14L6 SEC23A SEMA5A SEMA5B SEPHS1 SERPINB3 SETBP1 SGCD SGPP2 SGTB SIRAL2 SLC13A3 SLC15A2 SLC22A3 SLC26A4 SLC51B SLC5A4 SLC9A9 SMC1A SMG5 SNRPB2 SOS1 SP1 SPAG1 SRGAP2B SRP72 SULT1C3 SYNJ1 TANC1 TAS1R1 TBC1D4 TLN1 TMPRSS13 TMPRSS6 TNFRSF11A TOP2A TP53BP1 TPMT TRIM63 TRPM7 TRPV2 TRRAP TSN TTC7B TTN TUT4 UBL7 UGDH UMODL1 UROS USPL1 UTRN VSTM1 WASHC5 WDFY3 WRNIP1 XDH XPO4 YTHDC1 ZC3HAV1L ZFP28 ZNF516 ZNF735
